Gene lists read by software from the paper's tables and supplementary files (Rummagene). Names were converted to human gene symbols, whatever the organism studied; row order is not kept.

Genes (11): LILRA5 LILRA4 LILRB1 LILRB5 LILRB4 LILRA3 LILRB2 LILRA2 LILRB3 LILRA6 LILRA1
Column: srep21780.nxml--Unnamed_0
Caption: GraphPad Prism to perform statistical analysis. Sample numbers for each analysis are shown in **Table 1**  Number of donors included in each RT-PCR experimentmoDCNegaLILRA2LILRB1LILRB4LILRB2LILRB3LILRA3LILRA4LILRA6LILRA5LILRA1LILRB5

Paper: PMC4764857
